Source: Rummagene, which extracts columns of genes from supplementary tables. Genes are given as human symbols even where the study used another organism, and not in the table's order.

Genes (313): FKBP4, RUBCNL, FAM149A, MYB, TSPAN3, KLRC1, SRI, PTPRN2, GJA1, RIPOR2, SNX6, TMIGD1, GPD2, SCGB3A1, ACTN2, MIMS2, CASP9, S100P, ZKSCAN3, YARS1, KLHDC2, PITPNC1, SRGN, PKHD1, CCL5, ABTB3, SLC7A8, RPL12, ATG10, GPR146, ASCC1, NAPA, SHISA6, TNP2, WIZ, KCTD20, SLC5A6, S100A5, MAK, RACGAP1, TACR3, LIPA, ATF4, MELK, NEK3, OLR1, RPL7A, TMEM150A, ATP1B4, SLC34A3, PRSS16, NT5DC3, ZNRF3, PARP14, IL12RB1, IL9R, ELF4, MARVELD1, DNAJC12, TAFA3, SELP, CPNE3, MAST3, RASSF5, NDRG1, TMEM160, SPAG9, EIF3F, ZNF253, RCAN3, FIZ1, MPP1, ABCD3, IL2RA, NSG1, KLHL42, MVB12A, TEP1, PLSCR1, SOCS2, LEAP2, USP37, AQP8, ZBED4, KRT18, SMAGP, SNRNP27, DNMT3A, PTPRE, IRF7, COIL, ECSCR, ALDOC, ZMAT3, PPP1R21, UPP1, CTAG2, GPR141, GALM, LYST, SNAI1, CDYL2, TBPL1, NRL, ZBTB17, GALNT3, CSF2RB, SREK1, PSME1, LRRC75A, TMEM208, DNPH1, GADD45B, MTUS2, TREML2, CCNG2, NCF1, RBBP5, CHKA, CXCL5, PBXIP1, MPHOSPH10, COQ8A, PLP2, OSBPL3, ENTPD2, VPS37A, MGST1, ADGRG7, DCLRE1A, POP1, EID2B, MT2A, PRSS58, CRADD, UXT, GDE1, DHX58, NDST1, ALCAM, PTPN12, TNFRSF14, PRIM1, SLC16A1, MAGEE1, ELP3, STX11, ASB2, PKP3, ID2, WLS, TPCN1, TBL2, LBR, KIAA1958, OPRL1, SYT12, KIF6, LZTS2, GBE1, RGS1, SPATC1, TCF7L1, KLK11, PIH1D2, PPP1R13L, TCEA2, FLCN, WTAP, RNF213, AVEN, MRPL50, INPP5A, TRAP1, HGF, SAXO6, ARHGAP33, SLC4A2, FNBP4, MAD2L1, TLR1, TGFBR2, SRP19, HNRNPH3, CCDC191, RALB, STAP1, TNFAIP1, SLC6A19, SKIC2, COX17, BLTP2, UCP2, IKZF1, ZFYVE1, NCBP2L, DLL3, HVCN1, TUBB2A, MFN1, SS18, PRMT7, AK5, CHST7, IFNAR2, C1orf216, BUB1, CBFB, ARAP1, ATXN7, GOLIM4, AASS, POPDC2, NELFE, RFLNB, SH2D3C, ZNF787, SLC24A5, CBLN1, MLLT11, HILPDA, SLC25A10, NCAPG, GGA2, FCGR2B, FASTKD1, DMBX1, SLC16A4, CYP1B1, ESF1, SLC6A12, TFEC, RAB8B, DMD, PIM2, PARM1, ALG8, TMX4, ECHS1, IRAK1BP1, NUCB1, SSR1, TLE4, IMMT, ABCC3, PRKD3, CXCR6, TYRP1, MMP27, EPB41L3, NUF2, CXCL14, CA13, ARF6, ADAM28, PTPRM, SWAP70, RUNX3, CENPB, QRFPR, RUNX2, NBAS, ZFAND3, CORO1C, LIPI, FAM168B, SDHA, CPEB4, RPL4, UTS2R, GPRASP1, PLEKHB2, DNAH11, TAMALIN, IFNAR1, PDYN, DR1, SLC35E2B, GTPBP3, CDK19, SYTL2, NEUROD1, OXT, TMEM62, TANK, PLAAT3, EFCAB13, OVGP1, CENPM, SIGMAR1, FAM227B, EMB, CLDN2, GALNT9, LENG1, GOLM2, UBE2Q1, GPR83, EIF4E, PHLDB2, TYMP, RFC3, B4GALT1, CILP, HSDL2, BEX1, OSGEP, TANC1, WNT7A, ZBP1, FAIM2, SCFD2, HLA-DMA
Column: 41467_2021_22975_MOESM7_ESM.xlsx-4_Genesets_used-Unnamed_123
Caption: the core eTreg cell genes, including BATF, CCND2, CCR8, TNFRSF18, and VDR, (Supplementary Data **4**)  Supplementary Data 4

Genes (310): SLC45A1, BARD1, PNPLA2, SRGAP1, LDLRAP1, MTIF2, MYT1, OGDH, RNF115, ADRA2A, ERICH3, ITGB5, MYB, POMGNT1, GBP1, HHLA2, LY6E, JADE1, THUMPD2, SHE, EIF2B3, NUP50, SPATA22, WFDC12, HIPK2, IFNAR2, ENTPD5, MRPL27, RASSF6, GUCD1, FUT8, HTR4, PTS, EMC1, PDIA6, ALKBH4, GUCY1A1, MFAP2, NAB2, CTSA, TNFAIP2, TADA2B, E2F8, MCM2, KNTC1, SPAG16, SELENOM, ZFAND5, SERPINB1, H4C3, TAPT1, METTL25B, FAM185A, CREB5, TOP1MT, IFI44L, ZNF264, NAV2, EXOSC8, OTX2, PRPH2, RAB8A, ARL4C, ANKRD33B, NOP16, BCL9, NSMCE2, HTATIP2, TSPAN12, DLX1, CDKN3, WDR36, PRPF18, LRFN4, CCDC30, SLC67A1, AP3S2, TENT5A, DPY30, FBLN5, GTF2I, MIA2, PCK1, FST, ARHGAP12, YBX3, PENK, PLS1, VPS13A, MYO3B, STAT5A, VPS13C, CEP120, NUPR1, NPFFR2, RPL7A, ZNF212, MTLN, PIM3, CD226, SLC25A41, PHLDA1, CERS6, HMGN2, SUN1, PLA2G15, FAM117A, RNF123, TLR3, IFT27, RNF213, KANSL1L, RNF111, IFT46, TRIM58, CYP4V2, RPS6KB1, RAD54B, LDOC1, CLEC14A, C19orf67, MEX3C, DLGAP4, HNRNPDL, IL1R1, ZNF33B, ANKS1B, CEACAM1, PRKAG3, CORO2A, ABCG8, LTV1, TOR3A, BTG1, PSMA6, TOM1L2, MARCHF7, ELAPOR2, ARPC3, LURAP1, ID3, CDK17, TTC28, BCOR, BEX1, MMAA, UPRT, MCM5, SMAP2, CCL23, ACAD8, PLEK, MSMO1, FKBP5, ZNF823, CRTC2, SCAPER, STING1, AHCYL1, KEAP1, P3H1, DTNA, CRELD2, SNORC, SMPD2, HPF1, COX19, SNX18, FSCN2, NAMPT, PLEKHB1, PDE3A, VAV3, CARD11, PGBD2, PRCP, TTK, RFPL2, UHRF1, DNAH12, CAMSAP2, CTSC, S100A11, MAF, COQ3, RAB12, IL2, LPIN1, HEATR3, NID1, NINJ2, C18orf54, ITFG1, CLSPN, MUC6, FBLN7, PLK4, ID4, CNIH1, IRF2, CGA, SEMA3E, TMEM191C, OPA1, HLA-DMB, IPO5, ARNT2, PDIK1L, SUCLG1, CLPP, NEMF, PXDN, MARCKS, STEAP3, CYTH2, SGPL1, KIAA0513, BST1, GAB3, DOP1B, TRAPPC3L, LRRC61, KAZN, SMCO4, HOXA11, ARL13A, UST, ETHE1, HBEGF, RNF38, TTC8, PCNX1, COL6A6, CDC25B, NSMCE1, PLCG1, RPA2, PVR, PYGM, CYP2S1, FAM3C, RPL21, SPATA7, TSHZ1, VMA12, NCK2, USP15, KLHL30, MRPL12, SCAMP1, LRIG2, WBP11, LPXN, F2RL1, SEMA7A, MTMR10, PTTG1, ST6GALNAC1, ZC3H12D, ZCCHC14, MMP10, RUSC1, ZYG11B, INSRR, GPR68, F2RL2, VIPR1, AXIN2, LSM4, ZNF532, OASL, SIRT3, UBA6, RPLP0, BCL7B, FNTB, ZNF784, GIMAP1, RAD54L, CALCR, BAMBI, AFF3, SLC75A1, HSPH1, KLF9, LAS1L, DIXDC1, ICAM1, PTPN13, DES, GPR171, FOXP3, NEDD9, ARMCX4, REEP1, SYT11, CRBN, PLSCR1, LATS2, CCNT1, H2AZ2, C1R, SKI, ABRACL, SYPL1, CDH2, ZNF507, SHB, RALBP1, KCNK1
Column: 41467_2021_22975_MOESM7_ESM.xlsx-4_Genesets_used-Unnamed_124
Caption: the core eTreg cell genes, including BATF, CCND2, CCR8, TNFRSF18, and VDR, (Supplementary Data **4**)  Supplementary Data 4

Genes (307): CPM, IRF8, FYCO1, PRKAG2, ARL4C, DLAT, FN3K, KIF2C, PNP, TRAPPC2, RBM24, FLRT1, POC5, SF3A3, RAB3IL1, SH3BP2, LGALS8, PRKCA, COX8A, XTBD1, CD27, HYDIN, DNAJC6, SPATA2, TRNAU1AP, STAT2, VPS45, TXNDC16, BAG2, UAP1, DNAJC12, GPR18, P4HA2, BMP5, ID2, LAMP3, FAM124B, APOBEC3F, MYB, PCBP1, DNAJA4, RETSAT, DPY30, CENPP, PTOV1, GZF1, CDCP1, LRRC32, COPG2, ZNF516, TESC, HRC, ENOPH1, NENF, RASSF4, IFT20, KIF4A, RAP2B, SPAG9, PROSER1, CCL7, MSI2, SF3B1, DCAF11, XYLB, IL21, MANF, CTTNBP2, LTBR, TRAPPC5, PHF13, IFI30, PNPT1, ECM1, VTI1B, SMCR8, CYBB, MAP9, HDC, VAMP1, CUL1, NOP10, TMEM231, PDE4D, CRLF3, NANP, RPL19, KLHDC1, SOCS2, RNF19A, COXFA4, DAB2IP, STAU1, TMEM220, LYST, ROR1, SPATA22, PLEKHG1, NSG2, UBASH3B, EVA1B, NAT8, LRIT3, SPOCK1, LONP1, PAM, COL12A1, NAGLU, SLIT3, RELB, INPPL1, IFNLR1, FASTKD4, ITGAV, ADAM28, PNO1, UBIAD1, BLM, CEBPB, ICA1, ESM1, HEG1, CHRNA6, CFLAR, RFK, PCDHGC4, SLC41A1, UNC13A, THEM4, CD2AP, CNTNAP4, ARHGAP44, SKA1, ADAM8, RPS10, ACP5, RTP1, ITGAX, EIF4B, SH2D1A, ATP5F1D, PTGER4, FBXL3, TAMALIN, MAPK14, JPH4, MEAF6, DOCK4, CKAP5, CLEC2B, DHDDS, SEL1L3, PLA2G7, ANKRD45, PDE11A, ACOX1, STAMBPL1, PDE3B, ZBED5, NASP, DNAJA1, PLEKHF2, ROR2, CPPED1, CLEC4E, NOS3, PTPN14, CYRIA, FNTB, AURKAIP1, PTTG1, PMFBP1, CTH, MRPL32, TCEAL3, RTKN2, NID1, TAGLN2, RAB42, MRTFB, HOXD8, H2BC13, HSPD1, UIMC1, USP10, GCNT1, CREB3L4, NEURL1B, CD14, GTF3A, PLSCR1, MCF2L, CRIP2, GOLM2, MMP13, VPS35, MEDAG, ERMP1, DNTT, MARCKS, REG4, HRH2, SLC16A4, ENTPD1, SERINC5, TBCEL, PNPLA6, CHRNB3, NDRG1, ITGA1, TBX5, FHIP2B, DNAJC3, GPR119, AQP11, TSPAN3, FAM156A, UQCRQ, MORC2, DDIT3, OGFOD2, SLC2A13, DLL1, MMP9, CDCA3, RDH16, MORC1, ZFP36, PIAS2, ZNF320, ANKRD10, FAHD2A, PHACTR2, PGLYRP3, LPCAT3, TTC3, ZNF174, MYC, SHMT2, SGK1, MAN1A1, ITPR2, MEX3C, COL9A3, TNIP2, METTL9, HEMK1, TRIB1, XRCC5, BAIAP2, HOOK2, C19orf12, EZH2, KRR1, SELENOM, FANK1, CASP9, ZBTB7B, RASA2, CLEC7A, TSPAN6, SMOX, TGIF1, CDK17, NKAIN4, TRIP13, CNTN5, EGR2, CCT2, DNAJC1, GPR34, ARL5A, GPRC5C, GBP4, EGFR, DNAJB8, SH3YL1, TENT2, SIPA1L2, CBY3, WDR53, HLA-DOA, MED30, GP2, NIPAL1, PCP4, SERPINH1, SCNN1A, TXNDC15, ADI1, FUT8, CCR7, PSMB9, ACAA2, ECSIT, HLA-DRA, HFE, DNAH17, TMEM147, ABHD4, NT5E, PLXNC1, PSMA5, TIMM21, RGS2, SESN1, NUP160
Column: 41467_2021_22975_MOESM7_ESM.xlsx-4_Genesets_used-Unnamed_125
Caption: the core eTreg cell genes, including BATF, CCND2, CCR8, TNFRSF18, and VDR, (Supplementary Data **4**)  Supplementary Data 4

Genes (308): KMT2E, WIPI2, ZNF431, YIPF5, AGO3, AMZ1, BAK1, DOHH, SLTM, POU2AF1, RPL38, BRWD1, MAGT1, ALG3, COPZ1, NUP210, PRTG, WDR73, SELENON, CDC23, ARSB, NOPCHAP1, CLIP1, SIDT1, OSBPL2, AQP9, PKN1, AIM2, IL2RB, PDE4B, CPM, SPACA7, KIF24, KIZ, KEL, LMAN2L, PGM2, NELL2, SGCB, DOCK6, FAM81B, LCT, GPBP1L1, CDK6, BCL6, FANCL, HDAC2, PDE11A, ZC2HC1A, HIGD2A, APH1B, CCR9, CNTN1, LCP2, SF3A1, CORO2A, INPP5A, HSD17B7, HSPA5, BBS2, NAB1, AADAC, GLB1L2, CXCL9, C12orf71, WNT3, SFI1, ELL3, CIBAR1, PNPLA8, SLC35B3, IZUMO1R, C12orf43, LIMK2, SHISA6, POLR2C, SPAG1, ZC3H12D, GALNT9, ERI1, RASL11B, FNDC11, CCR1, ZNF706, SPAG5, ENTPD5, SGO2, HLA-DOB, NEK7, WBP1L, RPS12, XYLT1, CDCA5, C4orf17, DSE, TENT5A, SLIRP, SLC25A45, BHLHE41, ALYREF, BPIFB1, SPATA12, UROS, UBN1, CKAP4, MYLIP, RASGRP4, KAZALD1, NSFL1C, HCFC1, SLC39A4, APOL1, ITM2C, MYBPC3, GMPR, HSP90AB1, BBS12, XCR1, HLA-DPA1, CD69, FRS2, GADD45B, SMCHD1, CLU, ACER3, PRKCSH, RASEF, IL10, LRRC8D, USP47, REEP3, MAP10, MACIR, EDARADD, HLF, MRPL14, POM121, RRM2, SLC29A1, COLGALT1, ALDH18A1, NSMCE4A, PPP1R12C, MX1, POMGNT2, PDK1, CRLF3, CARMIL2, CNIH4, NR2C2AP, ADNP, HOOK3, RPS6KA5, CFB, CSNK1D, PIDD1, BTG1, AP3D1, FAR1, AHR, PAG1, C1R, MTHFD2, CCDC88C, CCNK, LTA4H, TBX6, HLA-G, PCGF3, SQSTM1, SAP30, LRRC61, DNAJC1, CCRL2, FPR3, TM2D3, CSNK1E, SLC7A1, CEBPB, COPS2, RPS9, ZMAT3, ACTR1A, CSTF2, CBLN3, SLC30A7, HMOX1, GEMIN5, SRCIN1, SPTBN1, RHBDF1, MYCBP2, ADRA2B, LLGL1, SLC7A10, PF4, MLEC, MAPDA, ZBTB33, ANK3, C11orf52, RGS10, POU4F1, SP6, DHCR24, HMX3, TMEM47, FBXO30, GBP5, ADRA2A, HSD17B1, TC2N, CPLX2, CCL5, TCTN3, SLC16A1, CGRRF1, FOXP1, PDE4DIP, CLPTM1L, TMEM200C, SLC6A4, NRBP1, IBTK, MGAT5, IL7R, IFT43, PLCL2, FCGR2B, UBE2J1, CREB3L2, RIPOR2, TRIM22, PPP1R3E, VIT, CRISPLD2, GUK1, SEL1L, SKP2, LMO7, DPYD, BMAL2, ELF4, SOCS5, CENPN, PLEKHM3, TRIM59, ANKRD22, LBH, CXCL14, NKG7, PCMTD1, KLRG1, NUP50, CHD4, PKIG, E2F1, VWA3A, TYMS, DDX60, SNED1, MAP2K4, TUBGCP2, CCNG2, MAMDC4, C19orf38, PRDM1, SMPDL3A, CCDC51, WDFY4, BTLA, PRKRA, ANKRD28, CERK, ICOS, NCOA1, BCORL1, IFI44, P2RX5, MED23, LENEP, DGAT2, BMERB1, ALDH9A1, SMAD6, TTLL1, BMP2K, ATP11B, CSF1, GPR84, H2BC5, HADHB, COQ7, SLC39A1, CHCHD10, KIF3A, CBR3, NANS, QRSL1, ZNF496, NCMAP, BBS10, RSPH3, DSTN, RAB13, CNOT6L, RBM28, KCNK9
Column: 41467_2021_22975_MOESM7_ESM.xlsx-4_Genesets_used-Unnamed_126
Caption: the core eTreg cell genes, including BATF, CCND2, CCR8, TNFRSF18, and VDR, (Supplementary Data **4**)  Supplementary Data 4

Genes (309): EXT1, TXNDC16, UBIAD1, BEX3, SMURF2, MAGEB2, SLC25A11, PDE7A, GLT8D1, BSPRY, IFRD2, ZFAND4, FPGT-TNNI3K, MX2, IPO11, COA4, TMEM237, IGBP1, THBS2, WIPF2, RIPOR2, UBE4B, TMEM184B, C3AR1, OVGP1, STX7, GGCT, TMEM63B, KRTAP8-1, TBC1D4, ZNF467, AIDA, CAB39, SSH2, NUDT17, TRIM5, RASGRF1, CD244, ABHD17A, PSAT1, TSPAN32, SLC35F3, RPL36A, EXO1, FURIN, CDKN2D, NPLOC4, HSD17B7, MED13L, PTPRJ, NPL, BTD, ADCY8, BRMS1L, CNTNAP4, SEC23IP, KMT5A, WASHC3, GTPBP4, SLC25A42, SERPINA3, HYCC1, VEZF1, SEMA7A, RGS9, RABEPK, RINL, PTCD2, ACP5, SPACA7, PRR14, FABP5, RSPH10B2, SUOX, HLA-DOB, THRB, OLA1, SELP, EXD2, EPHX1, TNFSF8, MTFR2, THY1, ANXA8, WNT10B, ZNF442, PLCD3, RABL2A, USP47, ITIH1, TKTL1, ZPBP2, SKP2, RAP2B, SREBF2, RSPH6A, FLRT2, AHCYL1, USP38, FDXR, PAX1, SPINT2, PRAG1, CCL28, PINK1, SF3B4, CCR5, CA5B, MSH2, DPYS, STAT4, NKX3-1, CD86, MYOF, PDIK1L, IMPA2, HLA-DPB1, PROCR, PRCC, CHD8, CFAP206, PLAGL2, STAT1, AKT3, HRH3, LY6D, SMAD7, MKLN1, DNAJB13, DAGLB, RAB9A, FBXO17, RPL19, IL10RA, NDC80, IL15, ADAM8, TTBK1, MNS1, AQP3, HDHD5, MRPS21, JMJD1C, MAP3K7, ISG20, MICAL1, UGCG, ALAD, ACVRL1, WARS1, TULP1, PPP1R18, CIRSR, SLC25A33, C9orf85, RPS6KA2, EFHD1, SETD1B, CTSH, TMEM191C, IGFLR1, WDR75, LGALS9, NFKBIZ, TNFSF9, CYP1B1, FNDC3B, EIF4B, IRAK1BP1, TMEM41A, JADE2, RNF216, SH3RF2, NR1D2, C9orf43, CTPS1, DGAT1, GXYLT1, FOS, TLR3, GPM6A, MYH11, CASP1, TSPAN31, MRPS35, PLPP1, SLCO3A1, UBE2D3, NDUFA1, SLC15A1, SIGIRR, TES, CMTM5, SH2D1A, FHL1, SON, CPNE3, DIRAS3, SACK1H, PGK1, PNPO, CEP350, IMP3, APLP2, TBL2, LRRC49, IGF1, TKT, TRIM14, CST3, DOK5, SLC14A2, TSPYL4, WHRN, SPATA31C2, ARF1, IKZF4, HIRIP3, SLC2A10, SLC5A6, CETN3, DYNC1LI2, DENND11, SP6, SH2B1, NOLC1, ZNF493, ABCG2, IGF2BP1, DENND4A, PRKAB1, IL1R2, CCDC117, RAPGEFL1, TTC3, CREG1, CYB5R1, MPZ, CDC42EP1, SLC25A15, ACSL6, ATP6V0E1, OAS2, NAGK, ASPH, BCL2L14, OLR1, PIM2, GJC3, AHNAK, CLK3, PARM1, BRMS1, GIMAP7, ODAD4, RPS14, SHISA2, ARID5B, CITED4, SMAD5, TMPO, RILPL2, GUCA2B, CENPP, ESAM, HSPA1A, RWDD2B, DMRTC1B, SRSF6, SLC20A1, TRIM21, FADS1, EHD3, ZDHHC3, EGR1, TAPT1, RAB3A, DTYMK, CRAT, RSPH4A, CHL1, MCM6, PECAM1, UBL3, NT5E, SEZ6, RBBP8, SYTL2, CXCL9, KIF13A, HIBADH, TNNC1, TRIM44, ARHGEF10, DUSP11, MUC15, NPPA, SIGLEC9, DNAJC8, RAI14, SAMSN1, MAST2, POP5, HSD17B6, CFAP52, CSRNP2, CYP2J2, FGF13, MCCC2
Column: 41467_2021_22975_MOESM7_ESM.xlsx-4_Genesets_used-Unnamed_127
Caption: the core eTreg cell genes, including BATF, CCND2, CCR8, TNFRSF18, and VDR, (Supplementary Data **4**)  Supplementary Data 4

Genes (310): ACTN1, FIBP, DCTN3, DMP1, YPEL5, RPS6KB2, MMD, OLR1, FBXO5, SETDB2, PPM1G, COL19A1, TPRN, ARL5B, F2RL1, NCOA5, SAMHD1, CYBA, ZC2HC1A, SLC25A46, CHCHD4, ITGB1, SLC36A4, WLS, MGLL, IFIH1, DRP2, ME1, TMEM51, LSM7, PLEC, ARID1B, RSU1, IFT80, IMPG1, CNPY1, CLEC4G, MARCKSL1, FBXL20, F2R, DGKH, BEND5, TMEM158, ZNF518B, NR3C1, FAAP20, ZC3HAV1, GIMAP4, RNF215, HEATR1, SELE, UQCRFS1, CDK1, PCLO, GRB10, ATXN7L3B, PUDP, PARD6G, EIF2B1, TBX1, PLIN4, IFNGR2, AP1S2, CHIC2, DUS4L, HNRNPUL1, ASPNAT, ZAP70, DNAJB2, CYTH1, BYSL, SLC46A2, FAM167A, ADO, CTDNEP1, B3GALT5, ZNF33B, PTPRD, EHMT1, KAT7, CNST, KIAA1958, LZTFL1, KCTD2, GINM1, PLAC8, COQ10A, LGMN, SUV39H1, HAO1, EGR1, ACTG1, GGH, KLF10, NUP88, TMEM165, KCTD18, EPB41L5, CHKB, SLC25A19, FUNDC2, TRAF3IP2, PCSK4, GRAMD1A, MYL11, PLCB3, CPD, ZFYVE28, ACTN2, INSR, MS4A4A, ALG13, SEPTIN3, EMC3, NME9, ACAP3, HLA-DRA, SHF, TYRO3, SH3PXD2A, NHLH1, ERRFI1, ENTPD6, TGFBR2, TAF7L, ST6GALNAC4, AAK1, TTN, GRK3, H2BC13, LCLAT1, CDK13, LTA, RGMB, LONRF3, LRRC58, DNAJA4, MARS1, ITM2B, SGO2, FAM111A, TES, PRXL2C, SMAD3, CCDC141, CRYBB1, CBR1, CDH17, TPH2, CA8, HOXB2, FRMD4B, MRPS25, STX7, LMBR1L, ELAVL3, MARCKS, BBS9, DRAM1, FOSL2, KRT8, CPNE6, PHLDA1, CLCN7, IRF8, PSMD11, TTC5, EDN1, TREH, BOD1L1, MPZL1, SEC61A2, MACC1, CDKN1A, MKNK2, GALC, LMO7, OAZ3, ATF3, FES, FREM3, MCUB, TULP4, DUS1L, KCTD9, TAGAP, BAK1, STK11, CREBL2, PLD6, TMEM154, LPGAT1, MPP1, SYNGR2, TPP2, LY86, CCL13, JOSD2, VCAN, CYBB, GAL3ST4, HMGA2, DPH7, KCNJ1, LCOR, BPNT2, PML, RPS15A, CHRNA6, MLEC, EXT1, SLC28A2, CCDC66, RNF133, SOAT1, SERPINE1, NXT2, ANKRD55, SP6, DMWD, MFSD8, RBM15B, CRCP, IGHMBP2, SRM, ANTXR2, ELOVL6, TANC1, TSN, DYNLT2B, GART, NMI, IQGAP2, EBI3, PTN, USP33, PHAF1, PAPOLG, SLC26A11, RASAL1, PDE7B, TARS1, ANKRD29, MRPL14, ZNF277, FAM163A, OLA1, IFT74, NIBAN1, CD164, HEY1, ANKRD10, IKZF2, GATAD1, CYP7B1, ERP44, FRAT2, ZXDC, TRIM22, MCTP2, CLDN14, USE1, NRM, SLC38A3, ITGAE, SPEN, MSX1, CSTA, MBD2, ACVR1B, NAP1L3, ATOX1, HLA-DQA1, CD2, PRODH2, SPATA13, SGK3, CSRP1, ATXN7L2, IDH2, PRRC1, CAPNS2, SPA17, SP140L, ABCA3, BICD2, P4HA2, SULT1B1, IFT81, CRTAP, LRATD1, METTL8, FAM110B, PDZK1IP1, FGR, CTSC, LYST, FOXN3, CTSS, PSMB2, ETNK1, SYT11, GNB1, STARD3, SH3BP4, PACS2, AP1B1, CORO2B, VGLL3, RPL39L
Column: 41467_2021_22975_MOESM7_ESM.xlsx-4_Genesets_used-Unnamed_128
Caption: the core eTreg cell genes, including BATF, CCND2, CCR8, TNFRSF18, and VDR, (Supplementary Data **4**)  Supplementary Data 4

Genes (305): DUSP14, S100A4, ACTG1, CKAP2, USF1, TP53INP1, TMEM39B, FAM117A, CHDH, TEX29, PARPBP, ODC1, PLXNA4, BAIAP2L1, PLA2G4F, CUBN, RPRM, PITPNC1, CAPN2, KHSRP, N4BP2L2, RNF38, IL1A, ADAMTS9, GBP2, GAB3, IRF5, UBLCP1, INPP1, CGNL1, SULF1, TOX3, NKG7, IFITM2, SDHAF2, COQ2, ZMYM6, PDGFC, PTGDR, RELB, RBPJ, STAT2, MMD, TTC3, SLC25A3, GPX3, RPH3A, PGRMC2, CHD2, AEBP2, TRPC4AP, CITED2, CBX1, AKT2, MACROD1, LMOD2, ARL8B, GNG2, HSD17B10, MUC1, EMB, KAT2A, CRELD1, UCHL3, DUSP4, ADSS2, TRPM3, FAM193B, KRTCAP2, MN1, HAUS1, SF3B1, PDE7A, TMEM106B, ZNF575, LTV1, PMPCA, SECTM1, PGGHG, BIN2, TOP1MT, GATA6, L3MBTL1, RASAL2, CCDC34, CXCL3, ARHGAP26, PDE8A, HMGCR, PRKCB, RPL14, CAPN15, IL18, ZFYVE26, CHD9, STAT5A, PLEKHA5, AGER, PSMB10, LRRC57, PPM1B, PPRC1, CTBP2, RAB38, MIB1, ZNF281, DLX2, PLA2G4C, BATF2, ATP6V0E2, NUDT7, STK10, XAF1, KLF11, TSFM, ICOSLG, ELF1, CERK, ALCAM, PCCB, GLCE, CASP4, MAFF, IMP3, SLC17A9, MORF4L2, LIN7C, KIF2C, ATP11C, GTF2IRD1, TBC1D10C, POM121L2, NDP, RPGRIP1, TMEM81, GAPVD1, TBC1D19, PLEK, API5, DUS4L, PTPRJ, RPS3A, TOP2B, CASP8, MCOLN3, PSMC4, SLC4A4, SHFL, COL5A1, NHLRC3, JRK, STMN3, GPHN, JAG1, RYR1, MLF1, RAD54L, TENT5C, S100A6, RAD51D, CER1, JADE2, BRD10, FER1L5, RUNX2, HRAS, VTI1B, MAPKAPK3, EPSTI1, VAMP5, BUB3, AMFR, AGXT, TRPM2, INSM1, ZBTB7C, RGS5, RAD50, IKZF4, MUC13, DLG1, BACC1, LKAAEAR1, NFIX, SERPINB5, CDC50A, SERINC3, MAPK12, MKNK2, PLXND1, MMGT1, STRN3, FBXL17, JUN, PBX3, ACP3, MAP3K9, NTSR2, NDRG1, MAP4K1, NDNF, NFE2L2, KY, THAP11, PIK3C2A, BCHE, HLA-DRB1, ITGB8, SLAMF8, CAPS2, CYP2J2, CSH1, NPTN, LRRC46, FTL, DERL3, SFXN3, VSIR, AXL, MCM9, GUCA2B, LTA, RAB30, MKRN2, DMD, CTSH, MCEE, TMEM163, SHF, SEPHS2, KCNB1, RTN4RL1, IL7, AGPAT3, JPT2, PSD, PRKG2, RAD51AP1, LAIR2, GARIN1B, MZT2B, WDR74, CRIP2, ZFR, ZNF593, PDZD9, PSME2, ADAMTS6, CD3E, APLN, ANAPC5, LHX2, NEMF, IMMT, TAF12, CYSLTR2, XDH, CARHSP1, MNT, RPS18, PPP1R26, NEXMIF, NELFA, ZFAND3, CSNK1G2, RTEL1, IDUA, CCDC191, BABAM2, NAA38, GLUD1, ZFP41, METTL18, TTF1, SELENOP, GOT2, RAPGEF4, CHSY1, AEBP1, BCL2L10, TMEM63C, FRK, PARP8, HMBS, SLAMF6, CTNNBIP1, CLIC1, ANAPC16, CYLD, ERAP1, HIP1, MGAT4A, ITCH, PARP3, LTBP1, KANK3, SLC25A24, GBP4, TNFRSF1B, ZC3H12D, USP24, RASA3, HYLS1, NTNG2, GINS2
Column: 41467_2021_22975_MOESM7_ESM.xlsx-4_Genesets_used-Unnamed_129
Caption: the core eTreg cell genes, including BATF, CCND2, CCR8, TNFRSF18, and VDR, (Supplementary Data **4**)  Supplementary Data 4

Genes (302): ALDH1A3, CDCA2, CBX6, CMTM1, HERC3, ACRBP, CDCA7L, MANSC1, CD86, ABRACL, CENPN, LONP1, H2AX, PTGER3, RNF123, ATP4A, GK, ITGB5, GPR19, MMP8, RMND5B, ATG14, CCDC39, CTNNBL1, CD52, KIF13B, NDUFAF4, MRC1, PIPOX, TMEM71, EIF2S3, ZSWIM8, CHTOP, PPP1R14B, C1RL, SCAMP1, SLC9A7, TTYH3, MAPKAP1, ECE1, UBTD1, GLRX, IRF9, MYO1F, C3AR1, DNTTIP2, ZYG11A, DDX56, RNF43, KCNK1, SLC16A4, LAMA5, RNF128, ECHDC2, SWAP70, DEMA1, TRPM1, LEPROTL1, RPL3, DRC9, CYP1B1, ECHS1, CCDC187, CAAP1, CTNND1, HVCN1, GNPTAB, SQOR, DUSP22, FAS, POLDIP2, RAP1A, CMC2, HSBP1L1, IL1A, TRAF1, PBK, AK3, SMYD4, CEP135, SRRM1, GPR155, GUCA1B, ARL4C, ARFGAP1, RAD9A, CKB, MOB1A, SH2D2A, MAGEH1, CRYBG1, PDE2A, IL18, MACO1, RAB37, CSPP1, GALNT11, C9orf85, SLC41A2, SH2B1, ERI2, SAGE1, ACOT11, ICAM1, IFT57, TMEFF2, CD28, PEAR1, COTL1, C1GALT1, BUB1, TMEM64, SESTD1, TGDS, MDFIC, ATP6AP1, CHST15, UQCR10, MCAM, WBP11, EIF3K, GSK3B, IL12RB2, SLC20A1, MRPS10, DXO, FAM209A, CD82, SCMH1, GPN1, CCNO, IL27RA, RPL26L1, POLR1D, TRIM2, MAP3K12, GJD3, SPSB1, ZBP1, CYCS, ZC3H7B, PPP2R2B, KRCC1, APBB1, CCL2, PJA1, ANK1, PITX2, SOCS4, CNN2, CD81, BORA, CCL20, SETD1B, MRPL17, CXCL14, CEBPD, APOBEC2, N4BP2L1, SLC2A3, SOST, CFAP90, SECTM1, COLQ, HLA-DRB1, CSNK1D, ZNF813, EEF1AKMT1, SPEF1, AQR, SLC25A24, TIAM1, SOX5, TNFRSF1B, IRX5, RERE, LCN2, SLC25A5, TPI1, B3GAT3, SLC52A3, CFAP119, SMARCA5, PARPBP, TNFRSF13B, RNF24, ABCC1, MYO18B, AMACR, CLUH, ADH5, ITPR2, C22orf39, OAS1, PLEC, MYH1, SEMA7A, HLA-DRB5, UBR5, MAGED2, PRIM1, RPS2, ZNF611, DUSP28, SNRNP25, MYC, SLC35G1, PCGF2, DYNC1I1, ALDH9A1, PLSCR1, DBI, LRRK2, PRDM4, WNT4, KALRN, CLDN16, PRSS23, KCNK2, DAAM2, SEPTIN3, NHS, SLC39A12, SOCS1, FRYL, NSMCE1, KHDRBS2, TMTC4, IRF7, D2HGDH, MDN1, PLEKHB2, OGDHL, FGF14, CZIB, ACVR2B, TF, RASAL3, CLTA, ODC1, SELE, KNTC1, SMIM19, OTULINL, CAMK1D, PDRG1, TREML1, G6PC2, ARRB1, NDRG2, GADD45B, MGME1, SAFB2, RREB1, GNA14, LRRC32, CNBP, LRFN5, JPT1, EXO1, VAV2, NUP43, COMMD5, ELMOD3, SNX19, PDXDC1, CORO1A, SCO2, SAT2, TRAT1, KEAP1, DUSP14, PAFAH1B3, NUP205, SLCO4C1, DNAJB9, APOLD1, NSRP1, IRAG1, PANX1, ZNF426, MOV10, MAVS, RYK, SLC16A11, CISD3, ARL5B, ACTB, FLNB, GCNT1, PTPN6, NANOS1, SPEN, WASHC4, ZFYVE27, IFT140, ZC3HAV1, ID2, SMTNL1, ABTB3, TECPR1, TREX1
Column: 41467_2021_22975_MOESM7_ESM.xlsx-4_Genesets_used-Unnamed_130
Caption: the core eTreg cell genes, including BATF, CCND2, CCR8, TNFRSF18, and VDR, (Supplementary Data **4**)  Supplementary Data 4

Genes (306): CHSY1, SH3BGR, SELL, ITM2A, SHFL, EFNB1, GPR75, MCM4, KITLG, IRGQ, COQ7, ZBTB32, MAPK6, ACOT11, APBA1, CSNK1G3, CSNK1G2, ADGRG5, MLYCD, DNMT3L, GTF2H5, RRBP1, FAM131A, CYTIP, AEN, KPNA1, TMEM184C, RYK, PPT2, ANXA4, CASP1, MFAP1, PTPN1, CACNA2D2, MGA, ARMCX3, SLC2A8, ARID1A, CDC20, NQO2, E2F8, CIRBP, TWF1, CLCN2, IFNGR1, NAGK, ANKFY1, KLHL11, TYROBP, NRP1, MARCHF6, MRPL3, AR, BFAR, CD47, CDO1, SPTY2D1, CEP83, OLIG2, ANKRD10, TNFRSF1A, BTN3A2, CLC, NSD3, ZNF302, PGLS, PARP11, ABHD6, ADAMTS5, RAP1B, RABGAP1L, SERPINB3, HINT2, XKRX, KCNK12, CCDC120, MR1, SPATS2, LMAN1, GABARAPL1, HMCN1, LSM1, IGFBP4, SLC35B1, MXD1, CCL4, CCDC112, TFG, TRIM37, ECI2, TPX2, PHB1, GOPC, ITCH, SERINC3, PDCD1LG2, LRRC72, CD79B, MOCOS, PNPO, PHB2, LSR, ATXN7L3B, TMPO, ATM, SEMA6A, PIK3CG, PCDHA12, METTL9, ELOVL7, TIFAB, PCNA, B4GALT6, EDF1, EGR1, RRP9, CHTF18, TRANK1, LRRC10B, ANKMY2, DIS3L2, TCEAL1, MAP3K1, PCTP, SEPTIN3, CDH18, EEF1AKMT1, SIK2, CYP39A1, GOLM2, AKT1, EVA1B, ELK1, NPAS4, RNPEPL1, CENPA, LIMA1, RAB4A, MT2A, MAD2L1, ZIC2, ARMC3, DCTN3, NRBP1, TMOD3, GALR1, HSPBAP1, TASOR2, TPD52L1, NXT1, SPN, FBXW11, DNAJC8, DACT1, CNKSR3, CYP7B1, WWP1, CMTM7, PLK3, ENDOD1, SEPHS2, CXCL16, TOP6BL, ZNF841, MKLN1, TUBB, INPP4B, C2CD2, ZDHHC18, MRGPRE, CRYBG2, PHF23, CEP55, FXN, PPID, TTLL1, STT3B, IL1A, PTGER1, CYSLTR1, COMMD7, VIM, TERB1, HOXB7, GM2A, EIF3K, LENG9, GABRA4, SLC22A9, MAP6, NME6, PFKFB4, FST, PAN2, RPS23, SFXN2, LRRC75A, IL10, SMIM11, ADGRE5, DNAJC7, TRPC4AP, FBXW9, CD53, TRIQK, QPCT, ITGA1, NEU1, LY86, SKI, ZNF737, TRAF1, ARFGAP1, METTL1, TXNIP, TDRP, CCNB2, DNAJC28, MERTK, UBXN11, SELENOM, PIM1, PDCL3, RBL2, SCARB2, CDC27, TMEM52, MRPL45, SEC61B, ACOT7, ETAA1, CORT, SLC36A1, GPR26, ITGB2, ARRDC5, GALM, ABI3BP, DDX18, MITF, CISD1, RALBP1, NHSL2, BMPR1A, HMGB3, CYFIP2, TBX20, OGFR, SRSF9, SRGN, VPS13A, PSMB8, CHPT1, STUB1, WSCD1, CCT7, HSD17B1, PTPRJ, MKI67, ARID5A, IGFLR1, MAP3K21, RPE65, ACOD1, PDLIM2, PEPD, IL17REL, SLC26A4, ANGPTL1, PRKCB, PCDH11X, NDUFAF1, CNTN1, SBDS, SMYD3, SLC39A14, PCSK6, THSD7A, FHL5, SHMT2, CNIH1, GLRX2, MAGED1, AP4S1, CDV3, BCAN, CDHR5, CD80, NFKBIB, NDNF, HOXB5, SLC24A4, SERHL2, CDC7, WFS1, CISD3, FAM43A, RHD, MGST2, PTCH1, CHRNA6, ITK, TINF2, PPP1R7, MIER1, GTF2I
Column: 41467_2021_22975_MOESM7_ESM.xlsx-4_Genesets_used-Unnamed_131
Caption: the core eTreg cell genes, including BATF, CCND2, CCR8, TNFRSF18, and VDR, (Supplementary Data **4**)  Supplementary Data 4

Genes (308): CELSR3, RAPGEF3, TACC3, TRPT1, FES, AS3MT, SAP30, CYLD, TIRAP, CDK4, SPHK2, KLF13, ZNF329, SLC25A40, FSCN3, NKG7, TMEM67, RAB11FIP1, GABRA5, SNTG1, CTNNBL1, TBPL1, HSPB8, IL1R2, TDRP, DHRS7, RREB1, SEPTIN4, TSGA10, DDX41, LILRB1, GLIPR1, GATA1, THEMIS, RPL23, AFF2, ECM1, SLC12A5, CDKL1, RNF208, HMGCS1, ABHD17A, MAPRE1, DDX11, CD22, CDCA5, LIF, MRTFB, ZBTB7C, HSD17B4, SEPHS2, RPS25, PDK1, TMEM229B, PADI6, SMARCD3, CEMIP2, TMEM268, C11orf71, TRAPPC10, TERF1, MBOAT7, KCMF1, HSPA1B, FHAD1, HCLS1, ARMCX4, STX11, HSPE1, GSE1, SEC61B, FBXW4, GLMP, SLC4A7, DDX18, UXS1, PLAAT4, REEP3, MYO1C, PKD1, GMPPB, MAP3K9, ZC3H12C, KCTD20, MGAT4B, ABI1, TXNDC11, NCOA2, CHMP2A, CEP55, PIK3CG, OGFOD1, MOS, PDZK1, LDLR, NMB, FDFT1, TNFRSF1A, CDK5, HOXB2, RCAN1, SIDT1, C15orf61, C9orf72, GLS2, WDTC1, NPR1, LMAN2, ACY1, AP3S1, SIK1, GCH1, KCP, PIGX, TXNDC2, ING5, ARHGAP18, UGCG, ANXA6, MMS19, LMF1, BCL7C, EFR3A, MYO1D, NRG3, SHISA6, HGFAC, RAB11FIP2, ASCC1, CHDH, PCDHB15, CCR1, C6orf136, METTL13, H4C6, FAM169A, TMEM178A, RHBDD3, GABARAPL1, TASP1, TP53INP1, OR2H1, TMEM119, CRYBG3, RPUSD4, ENPP4, ANXA1, IFI27L2, SERINC3, SLC25A24, FNDC5, IL32, TBC1D2B, ICE2, TSPAN13, ROPN1B, GAN, NT5DC3, TMT1A, MAPK11, DESI1, GLA, CLIC4, USP9X, NFKBIB, FBXL14, COMMD4, KIF24, SETMAR, POM121, HPD, AP3D1, FHIP2A, SNPH, TMSB15A, CTSZ, IL17RA, TFCP2, COPG1, PTPRO, EIF2B4, CYP27A1, SELL, MOBP, MCUB, SERPINE1, RNPEP, ZNF816, NFKBIA, TNFRSF1B, CNMD, XAB2, CTNNA1, CAMK2N1, HP1BP3, CDK6, FRMD4B, TXNIP, MGAT1, S100A11, WDR5B, EGR3, NUDCD1, SP100, INSL5, GGPS1, GLCCI1, NIPAL1, COPS3, PGPEP1L, MSH5, TNFRSF13B, DAAM2, DLL1, RTP4, TIPE1, ECI1, TSPAN32, PAX4, EVX1, PPP2R5C, SUN1, CCDC117, GALT, CDC26, DSEL, ADGRD1, CMA1, PSMB1, GLYAT, HEBP1, PPP1R12A, NEB, FBXO41, KLF6, BBS12, TTN, RASGRP2, CLK4, CSPG5, PI4K2A, RPL13A, FLVCR2, LRRC61, ZNF780B, LAT2, TSPAN14, PIK3IP1, STIM2, E2F1, GOLM2, NECTIN2, TRIM46, GPR137B, PIH1D1, PDCD1, STRIP2, SLBP, REM2, LAPTM5, IFT74, EPB41, ZFYVE9, UBALD1, IL21R, CSTA, SYT13, S100A4, CPEB4, SLC12A2, GFUS, RXFP2, ITK, GNG5, N4BP2L1, TNK2, GRIA3, TGIF2, GSN, SCRN3, DOCK4, SMC4, OSBPL3, DYSF, SIAH2, CKB, NIFK, SEC13, SHLD1, TXNDC5, AP1AR, AXL, POLD3, CEP97, SLC39A7, ADAM9, OPA3, C1QA, ARNT, SEMA4A, ROBO3, SPTSSB, ARIH1, PIK3R3, CSNK1D, GUCY1A1, SNAP91, CAMK4
Column: 41467_2021_22975_MOESM7_ESM.xlsx-4_Genesets_used-Unnamed_132
Caption: the core eTreg cell genes, including BATF, CCND2, CCR8, TNFRSF18, and VDR, (Supplementary Data **4**)  Supplementary Data 4

Genes (308): DNAJB14, ATP1A1, DYNLL1, EMP3, RIPK3, H1-0, NUCB2, SERINC1, CCDC97, CIB3, NTN4, EIF2AK2, NMI, ZFP62, CLDN5, BMPR1A, RPIA, AQP9, TGFBRAP1, USP32, JUP, PON2, AAMP, GPRC5C, ABITRAM, NUDT3, NCS1, DCTPP1, HMMR, JAK1, CD79B, SH2B2, PRDM4, MPPED2, CETP, NHSL1, TIMM8A, MIEN1, PRKN, CENPF, IL22RA2, IL33R, SLC5A8, AGL, AGO3, CHST12, EHD1, PLSCR1, PTPRK, TANC1, PER1, ITPRID2, RHAG, ASXL2, MS4A1, CCRL2, SYT7, SCAP, GART, VGLL4, POLR1G, NRDC, HIPK2, ALOX15B, FOXJ2, CCDC28A, AP4B1, SNCA, MAGEE1, COTL1, ZSCAN31, TXNDC16, CDC42EP3, PADI2, GTPBP4, GZMB, PTS, HDAC4, SEC24D, SLC9D1, UTP3, UFD1, COQ10B, NFE2L1, VXN, HILPDA, CCT7, SLC25A51, F12, TMEM9B, RNF114, IL13, PSMA4, MUC13, EIF5A, ERGIC2, PDLIM1, RCL1, PDE5A, FGF13, RCBTB2, P2RX4, TSPAN32, HEPHL1, ENTPD1, FAM91A1, SMARCE1, EHBP1L1, PHF23, HOXB3, MSS51, CARD19, FGFR3, WBP2NL, CTSH, BHLHE40, TMEM183A, DSE, DENND10, TRAM2, JCAD, INHBA, DNAJC7, CALR, TNFRSF18, SLC8A2, ITGAE, OSER1, SIAH1, OSBPL1A, UGGT1, SLC4A8, EPHX1, CRISP2, MED9, IER2, MLLT11, GATA3, CD151, DTX4, ITK, MIF4GD, DDX53, PTPN22, STARD10, SPATA2, ROCK2, HEPH, KCNA2, PDIA3, BOD1L1, PARP12, PIK3R1, ANAPC5, NTRK2, APOBEC3C, SMIM11, CYP51A1, CTTN, RBM27, TIMP1, RAB39B, STX6, GNG5, TRANK1, CAMK2B, GNGT2, CFAP47, RB1, MUS81, IFIT2, SPTLC1, ITPR1, HBS1L, SEMA3F, RPS27A, CTRC, ZDHHC2, IFITM2, TEX2, AMMECR1L, PMEPA1, NOTCH2, S1PR1, CNIH1, DACT1, ZNF639, SSR3, PBX3, IDH2, MFHAS1, GDPD3, EPHA4, ANGPTL8, GIMAP4, RPS6KA3, RGL2, MAN2B1, TAGAP, MYO1F, CCR8, LCP1, ASPM, CORO2A, ATP5PB, SMOC1, FAM89A, YPEL3, RETNLB, HSPD1, FILIP1L, FLCN, LYAR, NPTXR, CXCL3, ID2, JOSD1, SH2D2A, ALDH1A2, PLEKHB1, RNF115, SLC35F6, HIKESHI, TARBP2, ELOB, C11orf24, PTPN1, NKX1-2, GATAD2A, LANCL3, CYP2U1, RYK, SMG5, ZNF827, GALK1, ST14, C9orf72, COPS4, CENPE, DUT, BCL2L2, HIPK1, TRAF3, PFDN2, KCNK2, H2AZ2, NDUFB5, CAMP, G0S2, IGSF3, CUL3, BRD3, CINP, DMBT1, LRRTM4, VPS37C, TGIF1, CILP2, SOX13, APC, FAM20A, KIFAP3, SLC38A9, CHCHD10, EPB41, SCCPDH, ANKRD54, NANOS1, TEKTL1, PDE11A, UBTD1, CEP72, CENPM, C3orf70, RCVRN, CCN1, ADGRL1, TIMM9, PCMT1, TNPO3, PBX2, MYSM1, N4BP1, SH2D1A, BOLA3, EEF1D, EFCAB6, EGLN1, GALNT4, TRAK1, DMAC2L, CD200R1, NR4A2, ROCK1, CST11, ADD1, DDT, PLPP5, TACC2, TOR3A, SLC12A5, IL18R1, TSC22D1, CLCN7, RABL2A, SEMA6A, MGST2, PHOX2A
Column: 41467_2021_22975_MOESM7_ESM.xlsx-4_Genesets_used-Unnamed_133
Caption: the core eTreg cell genes, including BATF, CCND2, CCR8, TNFRSF18, and VDR, (Supplementary Data **4**)  Supplementary Data 4

Paper: PMC8113485 (part 12 of 23)
